Paper: PMC3212576
Gene lists read by software from the paper's tables and supplementary files (Rummagene). Names were converted to human gene symbols, whatever the organism studied; row order is not kept.

Column: pone.0027553.s006.xls-FunDo_for_1509_genes-Hit_Gene
Caption: infection and liver tumor. Fasting-affected genes enriched in the indicated diseases were listed in **Table S3**  List of fasting-affected genes enriched in the correlated liver diseases.(XLS)  Click here for additional data file
Genes (74): ADIPOR2, APOA1, APOA4, APOM, ATF5, BMP4, CALD1, CAPN1, CASP9, CCN2, CDKN1A, CEBPB, CLDN1, CYBA, DBI, DUSP1, DUSP6, ECE1, EIF4G1, EIF6, ELF1, EPS15, F3, FST, GADD45B, GCK, GCKR, GHR, GJA1, GNMT, GSTM3, HSPB1, HTATIP2, IGFBP1, IRF1, JAG1, JUN, KLF10, LAMA5, LBP, LDLR, LEPR, LIPC, LPL, MAD2L1BP, MAD2L2, MBL2, NAMPT, NECTIN1, NHERF1, NR1I3, OGA, OSGIN1, PARP1, PCK1, PKLR, PLIN2, PTGES2, PYGL, RDX, RELA, RORC, SDC1, SGPL1, SLC22A5, SLC2A1, SOD3, SPP1, TSC22D1, TTPA, TTR, TXNIP, VEGFB, XBP1
